Paper: PMC8140078
Gene lists read by software from the paper's tables and supplementary files (Rummagene). Names were converted to human gene symbols, whatever the organism studied; row order is not kept.

Column: 41598_2021_90252_MOESM1_ESM.docx-1-Cytokine
Caption: supporting cells of the primary olfactory nervous system produce pituitary adenylate cyclase activating peptide (PACAP)4**2**  Supplementary Information
Genes (7): IL13, IL17A, IL2, IL3, IL4, IL5, IL9
